Source: Rummagene, which extracts columns of genes from supplementary tables. Genes are given as human symbols even where the study used another organism, and not in the table's order.

Genes (68): ADAP2, C3AR1, CARD11, CASS4, CCDC85C, CD163, CPM, CTSS, CYBB, DDR1, DRAM1, FCGR2A, FCGR3A, FPR1, FPR3, FYB1, GAL3ST4, GPR34, GSDMA, HAVCR2, HCLS1, ITGAM, LAIR1, LCP2, LILRB1, LPAR5, MFSD1, MNDA, MRO, MS4A7, MSR1, MYO1F, NBEAL1, NCF2, NCKAP1L, NFAM1, NLRC4, NLRP3, NPL, PIK3R5, PLEK, POU2F2, PTAFR, PTPRC, RALGAPA1, RBM47, SAMHD1, SAMSN1, SIGLEC9, SIRPB2, SLC11A1, SLC34A3, SLC43A2, SLCO2B1, SLFNL1, STK10, TASL, TLR1, TLR7, TNFSF13B, TNFSF8, TREM2, TRIM36, TRPM2, VAV1, VCAM1, VSIG4, ZNF385B
Column: ol-30-03-15189.nxml-Table_II-Gene

Paper: PMC12288445
